Paper: PMC4718662
Source: Rummagene, which extracts columns of genes from supplementary tables. Genes are given as human symbols even where the study used another organism, and not in the table's order.

Column: v1.xml-Table_2-Gene
Genes (12): ABO, F11, F13A1, F2R, FGB, GP6, KLKB1, PLAU, PROC, RGS7, STXBP5, TFPI
